Paper: PMC3401899
Gene lists read by software from the paper's tables and supplementary files (Rummagene). Names were converted to human gene symbols, whatever the organism studied; row order is not kept.

Column: v1.xml-Table_1-Symbol
Genes (19): BMAL2, PER3, BHLHE41, PER2, NPAS2, NFIL3, PER1, CSNK1D, CRY2, AANAT, CLOCK, NR1D1, CSNK2A1, CNR1, TIMELESS, DBP, CSNK1E, EGR3, RORB

Column: v1.xml-Table_2-Gene
Genes (8): EGR3, BPI, NPAS2, PER3, RORB, PER2, CSNK1E, BMAL1
